Paper: PMC5965715
Source: Rummagene, which extracts columns of genes from supplementary tables. Genes are given as human symbols even where the study used another organism, and not in the table's order.

Column: mmc2.xlsx-S5-Upregulated_proteins-Gene
Genes (204): GPS1 STARD3NL B2M UNC5B RPL34 PSAP ZNF316 CCDC88C H2AC7 AUH CTSB ACAA2 VCAM1 PA2G4 RBKS VDAC2 PSMC3 CMAS ABHD10 RFTN1 COL3A1 NOP58 PNPLA8 ITGB1 H3-3B CLIP4 PDCD11 RANBP2 H3-7 PDHA1 HADHB TP53BP1 UFD1 POLG2 PALM ADD3 HEXB RET PRDX3 FBXL20 EMILIN1 CKAP4 PLIN2 TNC ATP5F1C CPT2 PHB1 SOD1 AKAP12 RBP1 THRAP3 HIBADH CLU TSPYL5 HMGA1 HNRNPA3 RCSD1 CSRNP3 FGG LMAN1 ATXN2L NPTN KHSRP TCF12 NAMPT DYNLL1 CHMP7 GNAS CACNA2D1 DYNLL2 GOT2 IDUA ALDH5A1 PRKACB ATP5F1B NDRG1 RAB6B LRP4 AHNAK AHSG ECH1 HSD11B1 HNRNPC NCSTN PXDN LAMC1 ACIN1 CHAMP1 HSPD1 UQCC4 LMNB2 HIBCH MTX3 GDAP1 BCL2 DIP2B NEFL ARHGEF11 PLAT AAK1 MFF IDH1 ARSA CADM1 NUCKS1 MAP4 CEND1 SLC25A5 TMEM11 CTSD GADD45GIP1 PCYOX1 SEC61B SYNPO2 PCNP DNASE1L3 FKBP9 CLIP2 ADD1 FBN1 RPS14 NME3 NPC2 MAP2 VDAC1 PALLD DPYSL2 MDH2 ATP5F1A SF1 MAOB HDGFL3 KLHL7 H4C1 VDAC3 CCAR2 TMEM205 MARCKSL1 TTC21A ITGA1 NEFM CNOT12 GBA1 FLOT1 NDRG2 TGM2 DNPEP NDUFA8 ASAH1 JUN LAMA5 NUP214 RPL23 CPE CTTN DHRS3 GRN H2AX CTNND1 DLD NCAM1 HNRNPD GNS AGRN MACROH2A2 ACP2 PLA2G1B CEP170 FLOT2 NNT SOD2 PHB2 CRMP1 DPYSL3 TMEM230 DLST TMEM43 AIFM1 HSPE1 CCNY PIK3C2A VIM ACADVL ATP2B4 ABAT BASP1 C16orf78 GAS1 ECHS1 CRABP2 MAP1B ENO2 H2AZ1 FLNB RMDN3 NAXE MAPT NCAM2 SEC22B TIMM9 SYNPO RTN4 PPIB ATP5PB

Column: mmc2.xlsx-S6-Downregulated_proteins-Gene
Genes (158): NSG2 SPG21 SUZ12 ANKS1A PEA15 S100A4 FDFT1 BMS1 NABP2 KRT10 TAGLN BIN1 SMC4 INCENP NOP2 PRKCA CDC23 POLE3 CSTF2T ARK2N CBFB RRM2 GANAB LIG1 CKAP2 RASA4B ZNF638 TERF2 PNKP VCPIP1 IMPDH1 ZKSCAN7 CDK2 PGBDF POU2F1 TACC3 BTF3 HLTF CHAF1B HOMER3 GSTA4 PRKCG CLNS1A TMSB15A CFAP298 UBE2T ACBD7 ATRX ANP32E EHF SPTLC2 GPATCH2 SATB1 TBX3 ATG4B POLD1 PURB BRD1 MRFAP1 NDE1 KPNA3 TYMS TJP2 F8 LIG3 ADISSP PRPSAP1 NCOR2 TERF2IP DNTTIP2 RRP36 SIX3 PRPSAP2 SLC2A1 JAKMIP2 PHLDB1 RB1 URM1 PAPOLA FUS KDM1A KIFC1 MSH6 MAP3K1 JPT1 KIF23 H1-10 DDX46 CUEDC2 MTA1 C11orf96 E4F1 RTF2 CYP51A1 BAG6 XPR1 CEP44 MARCKS SYCP1 PAIP2 PKN1 ITIH6 KPNA4 HBA1 ZMAT2 KIF4A GSE1 UAP1 NADK DCX SMN1 DHX9 STMN1 RBM5 LBR HNRNPA1 HNRNPD TLE1 POLD2 EEF2K PI4KB PHYHIPL TTC3 NES GFPT1 NOPCHAP1 ZFHX3 GEMIN4 CDC27 FHAD1 CHRNA5 RBM4 LARP4 KIF4B RNASEH2B PRC1 RFC3 HSPA8 SPC24 PRPS1 MAGED2 FANCD2 TOP2A LIMCH1 BCAT1 CAMK4 CEP128 KCTD12 CEP131 CKS1B RPS2 ZFPM1 HECW2 AASS PDS5A HMGCS1 STMN2 RRM1
